Paper: PMC6525387
Gene lists read by software from the paper's tables and supplementary files (Rummagene). Names were converted to human gene symbols, whatever the organism studied; row order is not kept.

Column: 13073_2019_639_MOESM3_ESM.docx-0-Genes_involved
Caption: a clinical array were detected by the QC array (Additional file 2, Additional file **3**)  Supplementary Table S1. Correlation of PCNV findings from CMA and the QC array in 496 ES cases (DOCX 44 kb)
Genes (10): ADA, AFF2, ARID1B, BHLHA9, GATAD2B, HNF1A, JAG1, MECP2, STX16, WDR19
